Source: Rummagene, which extracts columns of genes from supplementary tables. Genes are given as human symbols even where the study used another organism, and not in the table's order.

Genes (7): GADD45G, HPRT1, CDKN1A, CDKN1B, PPP1R15A, DDIT3, GADD45A
Column: mmc1.docx-0-Gene_Name
Caption: Supplementary Table 1

Paper: PMC9841286
